Paper: PMC4569262
Gene lists read by software from the paper's tables and supplementary files (Rummagene). Names were converted to human gene symbols, whatever the organism studied; row order is not kept.

Column: pone.0136989.s003.xlsx-Functional_SNPs-Gene
Caption: SNPs within a connected component. We obtain a set of 655 independent SNPs (see **S1 Table**)  List of functional SNPs.List of SNPs which with consistent behaviour in the three eQTL databases used in this work.(XLSX)  Click here for additional data file
Genes (467): AASDH, AASDHPPT, ABHD12, ACCS, ACOX3, ACTA2, ADAM17, ADCK2, ADGRE2, AHI1, AKAP10, AKAP3, ALDH16A1, ALDH7A1, ALDH8A1, ALMS1, ALOX5, AMACR, AMFR, AMT, ANAPC13, AP3S2, ARHGAP24, ARHGEF7, ARSA, AS3MT, ATP5IF1, ATP6V1E2, AXIN1, B4GALT1, BAK1, BANF1, BBS2, BCKDHA, BCR, BET1, BFSP2, BID, BIN1, BLK, BLOC1S5, BMP8B, BRWD1, C5, CACNB3, CALR, CAMKK2, CAPN12, CARD8, CARMIL1, CATSPER2, CAV2, CC2D1B, CCDC25, CCNDBP1, CCP110, CCS, CCT5, CCT8, CD151, CD200R1, CD47, CD52, CDCP1, CDIP1, CDK10, CDK5RAP2, CDKAL1, CEACAM21, CENPK, CENPU, CERS5, CGGBP1, CHPT1, CHURC1, CIPC, CKB, CLEC2B, CLIC6, CLN8, CNDP2, COL9A3, CPEB4, CPNE1, CPT1A, CRAT, CRIPT, CRYBB2, CSNK2B, CSTB, CTNNA1, CTSH, CWF19L2, CYP4V2, DAAM1, DAD1, DARS1, DCAF4, DCBLD1, DCTN5, DDX18, DDX43, DEXI, DGKQ, DHRS1, DHRS7, DHX32, DHX57, DHX58, DMAC2L, DNAJB12, DNAJC15, DPYSL4, DSTN, DUS3L, DUSP14, DUSP18, DXO, EBPL, ECH1, ECHDC2, ECHDC3, EHD4, EHHADH, EIF2S1, EIPR1, EMC9, EML4, ENDOG, ENTPD1, ENTPD4, EPDR1, EPS15, ERCC8, ERMAP, ERO1A, EXOSC7, EXOSC9, FAHD1, FAM53A, FCHO2, FDX1, FECH, FOXRED1, FRMD4B, FUCA1, FUT7, FXYD5, GAB2, GALM, GALNT4, GCNT2, GFM1, GFPT1, GIGYF1, GIMAP4, GIMAP8, GJC1, GLDC, GM2A, GNA12, GNL2, GOLIM4, GPR108, GPR22, GPX1, GPX7, GRK4, GSTT1, GSTT2, GTF2H5, GUCA1B, H4C8, HABP4, HADHA, HASPIN, HDDC2, HEBP2, HIBADH, HIBCH, HLA-A, HLA-B, HLA-C, HLA-DOA, HLA-DOB, HLA-DPA1, HLA-DPB1, HLA-DQA1, HLA-DQB1, HLCS, HMGN4, HNRNPH1, HOXB2, HPS1, ICE2, IFIT5, IL10RB, IL11RA, IL16, IMMP2L, IMPA1, INPP5E, IQCB1, IREB2, ITIH4, ITPA, IVD, KCNAB1, KCTD10, KIF1B, KLHL27, KLHL8, LACTB2, LARS2, LDHC, LEPR, LIAS, LILRB1, LINS1, LIPT1, LRRC1, LRRCC1, LY86, LZIC, MANBA, MAP3K20, MAPK13, MARCHF2, MARCHF5, MBNL1, MBTPS1, MCCC1, MED4, METTL27, MGMT, MIER1, MKNK1, MLH3, MMUT, MON1B, MPHOSPH6, MRE11, MRPL21, MRPL34, MRPL35, MRPL36, MRPL39, MRPL43, MRPL53, MRPS25, MRPS7, MSH3, MTAP, MTHFR, MTHFS, MTO1, MTRR, MTUS1, MX1, MXRA7, MYO1D, MYOM2, N4BP2, N4BP2L2, NAAA, NAGA, NAGK, NAGPA, NAPRT, NDUFA10, NDUFA12, NDUFB1, NDUFC1, NDUFS5, NDUFV3, NELFCD, NHERF1, NIPSNAP1, NMNAT3, NNT, NOM1, NPHP3, NPHP4, NR2F6, NSA2, NSF, NT5E, NUCB2, NUDT13, NUDT2, OAS2, ORMDL1, ORMDL3, PACSIN2, PAPSS1, PARP4, PAX8, PCCB, PCGF2, PCMTD1, PCNX1, PDE8B, PDHB, PEX6, PEX7, PGGT1B, PHC2, PHOSPHO2, PHPT1, PIGN, PIGT, PILRB, PIP5K1C, PITRM1, PKHD1L1, PLA2G4C, PLEKHA1, PLEKHB2, PLOD2, PLTP, PM20D2, PMM1, POFUT3, POGLUT3, POLE4, POLR1D, POMZP3, PPA2, PPFIA1, PPHLN1, PPIL3, PRDX5, PRKCB, PTER, QRSL1, RAB23, RAB40B, RAB6A, RABEP1, RAD50, RAD51C, RALB, RBMS1, RBMS2, RHCE, RNF138, RNF34, RNF8, RNPS1, RPL14, RPL36AL, RPL37, RPL8, RPS23, RREB1, RRP7A, RSRC1, RSU1, SAR1A, SARS2, SCRN2, SEC61A2, SELENOT, SENP7, SERPINB10, SERPINB9, SFXN4, SGPP2, SHMT1, SLC22A5, SLC25A37, SLC35A1, SLC35B4, SLC35F5, SLC49A4, SMAD2, SMARCE1, SMYD4, SNAP29, SNX16, SNX5, SOD2, SPATA20, SPATA7, SPATC1L, SPG7, SPINT2, SPIRE1, SPSB2, SQSTM1, SRP72, SRR, SRXN1, SSH2, SSR3, ST3GAL6, STAMBP, STAT6, STK17B, SUCLG2, SUMF1, SUN2, SUPT3H, SURF1, SYNE2, SYNGR1, SYNGR3, TAF1B, TAPBPL, TAS2R5, TBC1D4, TBCD, TFIP11, THAP5, TIMM22, TIRAP, TM6SF1, TM7SF3, TMC8, TMED4, TMEM200A, TMEM60, TMEM80, TOMM7, TPP2, TRAM2, TRAPPC4, TRIM4, TSPAN3, TTC12, TTC3, TUBGCP2, TUFM, UCP2, UGDH, UROS, USP36, USP45, USP48, VAPB, VPS11, VPS28, VPS41, WDR4, WDR41, WDR48, XRRA1, YIPF5, ZBTB25, ZC2HC1A, ZDHHC14, ZDHHC5, ZFAND2A, ZFP57, ZFYVE19, ZNF132, ZNF175, ZNF215, ZNF232, ZNF266, ZNF268, ZNF331, ZNF502, ZNF550, ZNF79, ZNF85, ZP3
